Paper: PMC12354863
Gene lists read by software from the paper's tables and supplementary files (Rummagene). Names were converted to human gene symbols, whatever the organism studied; row order is not kept.

Column: mmc3.docx-7-Biomarker
Genes (4): SMARCB1, BAP1, ARID1A, SMARCA4
